Paper: PMC12583730
Source: Rummagene, which extracts columns of genes from supplementary tables. Genes are given as human symbols even where the study used another organism, and not in the table's order.

Column: 41598_2025_22288_MOESM1_ESM.xlsx-Suppl_Table_S5-Unnamed_2
Genes (2266): AAAS, AARS2, ABCA12, ABCA3, ABCA7, ABHD11, ABHD2, ABHD4, ABL1, ABL2, ABLIM1, ABRACL, ABTB1, ACADL, ACAT2, ACE, ACLY, ACOT4, ACSF2, ACSF3, ACSL4, ACSL5, ACSM3, ACSS2, ACTR3, ACVR1B, ACVR2B, ADA2, ADAM10, ADAM22, ADAMTS1, ADAMTS7, ADAR, ADCY6, ADD3, ADGRL2, ADIRF, ADK, ADNP, ADPGK, ADRA1A, ADRA2A, ADRM1, AEN, AFDN, AFF3, AGA, AGAP1, AGO4, AGPAT3, AGR2, AHNAK, AIF1L, AKAP1, AKAP12, AKR7A3, AKTIP, ALAS1, ALB, ALDH1A1, ALDH1L2, ALDH2, ALDH3A2, ALDH5A1, ALDH6A1, ALDH7A1, ALDOA, ALDOC, ALG14, ALG5, ALG6, ALG8, ALKBH6, ALPL, ALYREF, AMIGO1, AMN1, AMOTL1, AMZ2, ANAPC11, ANGPTL4, ANK3, ANKRD13B, ANKRD16, ANKRD20A1, ANKRD30A, ANKRD40, ANKS1A, ANLN, ANTXR2, ANXA5, AP1S2, AP2S1, APBA2, APLN, APLP1, APOBEC3B, APOLD1, APOO, APRT, AR, AREG, ARF4, ARHGAP1, ARHGAP33, ARHGAP6, ARHGEF1, ARHGEF2, ARHGEF37, ARID1A, ARID1B, ARID2, ARID4A, ARID4B, ARID5B, ARL13B, ARL3, ARL4A, ARL6, ARL6IP6, ARLN, ARMH4, ARPC1A, ARPC1B, ARPC3, ARPC4, ARPC5, ARPIN, ARRB1, ARRDC3, ARRDC4, ARSB, ARSD, ASCC3, ASF1B, ASIC1, ASMTL, ASNS, ASNSD1, ASXL1, ATAD3B, ATF6, ATF7IP, ATG12, ATG2A, ATG2B, ATG4A, ATG5, ATP10D, ATP1A1, ATP1A3, ATP1B3, ATP23, ATP5F1E, ATP5IF1, ATP5MC1, ATP5MC3, ATP5ME, ATP5MJ, ATP5MK, ATP5PD, ATP5PF, ATP6AP2, ATP6V0A2, ATP6V0D1, ATP6V1G1, ATP8A1, ATP9A, ATRN, ATRX, ATXN1L, ATXN3, AUH, AURKB, AUTS2, AVPR1A, AXIN2, AZGP1, AZIN1, B3GLCT, B4GALNT1, B4GALNT3, B4GALT5, BACE1, BACH1, BAD, BAG5, BAIAP2, BASP1, BAX, BAZ2A, BAZ2B, BBX, BCAM, BCAT1, BCL11A, BCL2L11, BCL2L12, BCL6, BCL7A, BCL7B, BCL7C, BCL9, BCOR, BDH2, BEND4, BEST1, BEX4, BFAR, BHLHA15, BICRAL, BIRC5, BLOC1S2, BLVRB, BMAL1, BMAL2, BMF, BMPR1B, BNIP3, BNIP3L, BOD1L1, BOK, BOLA2B, BOLA3, BOP1, BPGM, BPIFB1, BRCA2, BRD1, BRD3, BRD8, BRI3BP, BSDC1, BTBD9, BTF3, BTG3, BTN2A2, BTN3A2, BUB1, BUB3, BUD31, BZW1, C12orf75, C14orf93, C1GALT1C1, C1orf116, C1orf122, C21orf91, C2CD2, C2CD5, C2orf15, C2orf72, C3orf52, C4orf33, C5, C5orf34, C6orf163, CA12, CAB39L, CABLES1, CACNA2D1, CADM2, CALCB, CALCOCO1, CALD1, CALHM2, CALR, CALU, CAMSAP3, CAMTA1, CANX, CAPZA1, CAPZA2, CARD19, CARHSP1, CARS1, CASTOR2, CASZ1, CBLB, CBLL1, CBLN2, CBR1, CBX6, CCDC150, CCDC159, CCDC163, CCDC167, CCDC28A, CCDC50, CCDC85A, CCDC88C, CCNA2, CCNB1, CCNB2, CCNC, CCND1, CCND3, CCNDBP1, CCNE2, CCP110, CCSER2, CCZ1, CD44, CD81, CDC123, CDC20, CDC25A, CDC27, CDC45, CDC6, CDC7, CDCA2, CDCA3, CDCA5, CDK1, CDK18, CDK19, CDK2, CDK2AP2, CDK5, CDKL5, CDKN1A, CDKN2AIP, CDKN2D, CDKN3, CDYL2, CEMIP, CEMIP2, CENPI, CENPK, CENPL, CENPQ, CENPU, CENPW, CENPX, CEP120, CEP15, CEP20, CEP55, CEP70, CEP85, CEP97, CERS4, CERS5, CERT1, CES3, CFAP69, CFAP97, CFC1, CFLAR, CGNL1, CHAC1, CHCHD2, CHD4, CHD6, CHPF, CHRM1, CHRNA2, CHUK, CIB2, CILK1, CILP2, CIP2A, CIRBP, CISD2, CITED2, CIZ1, CKLF, CKS1B, CKS2, CLDN23, CLDN3, CLDN7, CLDND1, CLIC4, CLIP1, CLIP2, CLIP4, CLK1, CLPX, CLSPN, CLSTN1, CLTB, CLUH, CMC2, CMPK1, CMTM4, CMTM6, CNBP, CNIH1, CNIH2, CNIH4, CNKSR3, CNNM1, CNOT12, CNOT6L, CNPPD1, COA6, COBL, COBLL1, COG1, COG8, COL14A1, COL1A1, COL27A1, COLEC12, COLGALT2, COMMD4, COMMD8, COPE, COPS3, COPS7A, COPS9, COQ10A, COQ10B, COQ8A, COX18, COX6B1, COX6C, COX7A2, COX7B, COX8A, COXFA4L2, CPLX2, CPNE2, CPNE7, CPS1, CPSF3, CPSF4, CPT1C, CRABP2, CRB3, CREB3L1, CREB3L4, CREBBP, CREBRF, CRELD1, CRELD2, CREM, CRIM1, CRTAP, CRYZ, CSAG1, CSAG3, CSE1L, CSF1, CSMD1, CSNK1D, CSNK2A2, CSRNP2, CSRNP3, CSRP1, CST3, CSTF2, CTCF, CTDSP2, CTDSPL, CTSB, CTSC, CTSF, CTSZ, CUEDC1, CUL7, CUX1, CX3CL1, CYB5A, CYB5B, CYCS, CYFIP1, CYFIP2, CYLD, CYP51A1, CYTH3, DAB1, DAB2IP, DAPK1, DAZAP2, DBF4, DBI, DBP, DCAF5, DCK, DCPH1, DCUN1D4, DDIAS, DDIT3, DDIT4, DDOST, DDR1, DDT, DDTL, DDX17, DDX39A, DDX42, DDX51, DDX54, DENND11, DENND1A, DENND5B, DEPDC1, DEPDC1B, DEPDC5, DEPTOR, DERL2, DERL3, DHCR7, DHFR, DHRS2, DIABLO, DIAPH3, DIP2C, DIPK2A, DIXDC1, DLG5, DLGAP5, DLX1, DMTN, DNA2, DNAH11, DNAJB11, DNAJB9, DNAJC10, DNAJC3, DNAJC4, DNAJC5, DNAL4, DNMBP, DOCK1, DOCK10, DOCK8, DOLPP1, DPH1, DPH3, DPM1, DRAM1, DRC10, DSCC1, DSN1, DSP, DSTYK, DTWD2, DTX3L, DTYMK, DUSP19, DUSP4, DUSP6, DUT, DYNC2I2, DYNLL2, DYNLT1, DYNLT2B, E2F2, E2F7, EBP, ECE1, ECHDC2, ECHS1, ECPAS, ECT2, EDEM2, EDEM3, EED, EEF1A1, EEF1D, EEF2, EEF2K, EFHD1, EGFR, EHF, EHMT1, EHMT2, EIF2AK1, EIF2D, EIF3A, EIF3C, EIF3CL, EIF3D, EIF3F, EIF3L, EIF4B, EIF4EBP1, ELAC1, ELAPOR1, ELAPOR2, ELK4, ELL2, ELOVL1, ELP2, ELP5, EMC9, EMD, ENC1, ENO1, ENOX2, ENPP4, ENSA, EP400, EPB41, EPC2, EPHA2, EPHA4, EPHB2, EPHX2, EPPK1, ERBB2, ERBB3, ERCC6L, ERG28, ERGIC1, ERH, ERO1A, ESCO2, ESRP2, ESRRG, ESYT1, ETFA, EVC, EXO1, EXOC4, EXOC6, EXOSC8, EXOSC9, F3, FAABTP, FAAH2, FADS2, FAM114A1, FAM120C, FAM222B, FAM241B, FAN1, FANCD2, FANCI, FBL, FBXL12, FBXL17, FBXL20, FBXL4, FBXO16, FBXO22, FBXO25, FBXO31, FBXO32, FBXO5, FBXW8, FDFT1, FDPS, FERMT3, FERRY3, FGF13, FGL1, FHIP1A, FHOD3, FICD, FIRRM, FKBP14, FKBP5, FLAD1, FLOT2, FLRT3, FMOD, FN1, FOSB, FOSL2, FOXA1, FOXD4, FOXJ3, FOXK1, FOXM1, FOXN3, FOXO3, FOXO4, FOXP1, FREM2, FRMPD1, FRRS1, FTL, FTSJ1, FURIN, FUS, FUT8, FXR1, FYCO1, GAB1, GABRA1, GABRB3, GADD45A, GALC, GALE, GALNT10, GALNT18, GALNT3, GALNT7, GAPDH, GARRE1, GARS1, GAS2L3, GATAD2B, GBA1, GCH1, GCHFR, GCLC, GCLM, GDF11, GDF15, GDNF, GEMIN2, GEMIN5, GFRA1, GGACT, GGCT, GGH, GID4, GIGYF2, GINS1, GINS2, GINS4, GIPC1, GK, GLA, GLI3, GLO1, GLRX2, GLRX3, GLUD1, GLUD2, GLUL, GLYR1, GMFB, GMNN, GMPPA, GMPR, GNAQ, GNB1, GNG7, GOLGA8A, GOLGB1, GOLM1, GOLPH3L, GOLT1B, GPAA1, GPATCH8, GPC1, GPD1L, GPHN, GPHRB, GPR137B, GPR153, GPR180, GPR37, GPR85, GPT2, GPX1, GPX8, GRAMD1C, GRAMD4, GRB7, GREB1, GRN, GRPEL2, GSE1, GSKIP, GTF2A2, GTF2I, GTF3C1, GTPBP2, GULP1, H1-0, H1-2, H1-4, H1-5, H2AC18, H2AC4, H2AZ1, H2AZ2, H2BC11, H2BC12, H2BC13, H2BC14, H2BC15, H2BC17, H2BC26, H2BC3, H2BC4, H2BC5, H2BC6, H2BC7, H2BC8, H3C1, H3C11, H3C12, H3C2, H3C4, H4C1, H4C12, H4C14, H4C15, H4C2, H4C3, H4C4, H4C8, H6PD, HACD2, HACL2, HARBI1, HAT1, HAUS2, HAX1, HBP1, HBS1L, HCFC2, HDAC5, HDAC7, HDGF, HERC3, HERPUD1, HES1, HGF, HGSNAT, HIF1AN, HIGD1A, HINFP, HINT1, HIPK2, HLA-B, HLA-C, HMBOX1, HMGA1, HMGCR, HMGCS1, HMGCS2, HMGN1, HMGN2, HMMR, HNF1A, HNMT, HNRNPA1, HNRNPA1L2, HNRNPH3, HNRNPM, HNRNPUL2, HOMER1, HOMER2, HOXB3, HOXC4, HPS3, HSBP1, HSD17B10, HSD17B12, HSD17B7, HSDL2, HSP90B1, HSPA4L, HSPA5, HTATIP2, HYAL3, HYCC1, HYOU1, IARS1, ICA1, ID1, ID3, IDH1, IDI1, IDS, IFI30, IFNGR2, IFRD1, IFT140, IFT172, IFT27, IFT38, IFT46, IGBP1, IGF1, IGF1R, IGFBP2, IGFBP3, IGFBPL1, IGSF11, IGSF8, IKBIP, IKBKE, IL17RD, IL1R1, IMPDH2, INKA2, INPP4B, INSIG1, INSR, INTS7, IQSEC1, IQSEC2, IRAK4, IRF2BPL, IRF3, IRS1, IRS2, IRS4, IRX3, ISCA2, ISG15, ISOC2, ITGAE, ITGB1, ITGB1BP1, ITGB8, ITPK1, ITPR3, ITPRID2, ITSN1, IVD, JADE2, JAK1, JDP2, JKAMP, JMY, JOSD2, JPT1, JRK, JUNB, JUP, KANSL1, KAT6A, KAT6B, KATNIP, KBTBD11, KBTBD4, KBTBD8, KCNB1, KCNMA1, KCNMB2, KCTD3, KCTD6, KCTD9, KDELR2, KDM2B, KDM3A, KDM3B, KDM5A, KDM5B, KDM5D, KDM7A, KHDRBS1, KIAA0319, KIAA0513, KIAA0930, KIAA1549, KIAA1671, KIDINS220, KIF12, KIF16B, KIF18A, KIF1A, KIF20A, KIF20B, KIF21B, KIF22, KIF23, KIF2C, KIF3C, KIFC1, KITLG, KLF10, KLF15, KLF4, KLF9, KLHL24, KLK11, KLK2, KLK3, KLK4, KMT2A, KMT2E, KMT5B, KNL1, KPNA2, KRT10, KRT18, KRT7, LACTB2, LAGE3, LAMTOR4, LANCL2, LARP1, LASP1, LATS1, LCMT2, LCP1, LDHA, LDLR, LDLRAD3, LETMD1, LFNG, LGALS1, LGALS8, LIFR, LIMK2, LIN37, LIN52, LIN7B, LIPA, LIPG, LITAF, LMAN2, LNPK, LONRF2, LPAR3, LPGAT1, LPIN1, LRIG1, LRP1, LRP10, LRP5, LRR1, LRRC40, LRRC41, LRRC59, LRRC8A, LRRFIP1, LSM4, LSM5, LSM6, LSR, LSS, LTA4H, LTBP2, LUM, LUZP2, LYPD5, LYPLA1, LYRM2, MAD2L1, MAF1, MAFF, MAGEA12, MAGI1, MAGOHB, MAGT1, MAL2, MAMDC4, MAN1A2, MAN2B1, MANF, MAOA, MAP3K4, MAP4K4, MAP7, MARCHF6, MARCKS, MARF1, MARS1, MARVELD1, MASTL, MAU2, MAVS, MBD3, MBLAC2, MBOAT2, MBP, MBTD1, MCFD2, MCRS1, MCTS1, MCUB, MDGA2, MDH1, MDM2, ME1, MEA1, MED11, MED12, MED12L, MED18, MED23, MEF2D, MEGF8, MEIOC, MELK, MEN1, METTL17, METTL4, METTL8, MFAP2, MFAP3, MFSD2A, MGA, MGAT2, MGST1, MGST2, MGST3, MIA3, MICA, MICALL2, MICB, MIDEAS, MIEN1, MIS12, MKRN1, MKS1, MLLT6, MLPH, MLX, MMAB, MND1, MNT, MOB1A, MOCS2, MON1B, MORC2, MORF4L2, MORN2, MOSPD2, MPC1, MPC2, MPDU1, MPHOSPH9, MPRIP, MPV17, MPV17L2, MPZL1, MPZL3, MRPL11, MRPL13, MRPL14, MRPL17, MRPL18, MRPL27, MRPL33, MRPL34, MRPL39, MRPL47, MRPL49, MRPL51, MRPL52, MRPL55, MRPL57, MRPS10, MRPS11, MRPS12, MRPS16, MRPS22, MRPS6, MRPS7, MRS2, MRTFB, MSH2, MSL3, MSMO1, MT-ATP6, MT-ATP8, MT-CO1, MT-CO2, MT-CO3, MT-CYB, MT-ND1, MT-ND2, MT-ND3, MT-ND4, MT-ND4L, MT-ND5, MT-ND6, MTA1, MTARC1, MTCH2, MTCL2, MTFR1, MTHFD2, MTLN, MTMR1, MTMR3, MTOR, MTR, MTRF1, MTUS1, MVD, MVK, MVP, MXD4, MXI1, MXRA8, MYBL1, MYBL2, MYBPC1, MYC, MYDGF, MYH9, MYL6, MYO1A, MYO1B, MYO1C, MYO6, MZT1, N4BP2L1, NAA20, NAA38, NAALADL2, NABP2, NACA, NADSYN1, NAE1, NANP, NAT10, NATD1, NAV1, NAXE, NBEAL1, NBR1, NCAPH2, NCBP3, NCOA2, NCOA7, NCOR1, NDFIP2, NDRG1, NDUFA1, NDUFA12, NDUFA2, NDUFA6, NDUFAB1, NDUFAF5, NDUFB1, NDUFB3, NDUFB4, NDUFB5, NDUFB6, NDUFB8, NDUFB9, NDUFC1, NDUFS3, NDUFS5, NDUFS8, NDUFV2, NEBL, NECAP2, NEDD4L, NEDD8, NEFH, NEIL1, NEIL3, NEK2, NEK3, NEK4, NEK9, NELFE, NEO1, NES, NET1, NEU1, NEURL1, NFASC, NFAT5, NFIA, NFIB, NFIC, NFIX, NFKBIZ, NFYA, NHERF2, NHLRC2, NIBAN2, NIPA2, NIPAL3, NIPSNAP3A, NKX3-1, NLE1, NLGN4Y, NLN, NLRC3, NME1, NMNAT2, NONO, NOP10, NOTCH2, NOTCH3, NPC1, NPM1, NPNT, NPTX1, NPY2R, NQO1, NQO2, NR1D2, NR1H3, NR2F2, NRAS, NRIP1, NRP1, NSDHL, NT5DC3, NTAN1, NTPCR, NUAK1, NUB1, NUCB2, NUCKS1, NUDT1, NUDT15, NUDT16, NUF2, NUMA1, NUMB, NUP155, NUP58, NUSAP1, NUTF2, NXPE3, OAZ1, OAZ3, OCIAD1, OCRL, OGFOD2, OGFOD3, OPHN1, ORC1, ORC3, ORC6, ORMDL1, ORMDL2, OSBP2, OSBPL1A, OSBPL5, OST4, OSTC, OSTF1, OTUB2, OTUD1, OTUD4, OTUD5, OTULINL, OXA1L, OXSM, P4HA1, P4HA2, P4HB, PABPC1, PABPC3, PABPC4, PACRGL, PACS1, PAK1IP1, PALLD, PALM, PAN3, PAPSS1, PAQR3, PARD3, PARD3B, PARD6A, PARK7, PARM1, PARP12, PARP2, PARP9, PARPBP, PARVA, PARVB, PARVG, PATZ1, PAXX, PBK, PBLD, PBX1, PBX2, PBXIP1, PCBP2, PCDH10, PCDH11X, PCDH9, PCDHB10, PCDHB11, PCDHB13, PCDHB15, PCDHB9, PCDHGB2, PCDHGC3, PCK2, PCLAF, PCMTD1, PCMTD2, PCNA, PCSK9, PDCD10, PDCD4, PDE1A, PDIA3, PDIA4, PDIA6, PDZD11, PEAK1, PELI2, PELI3, PEX5, PEX5L, PEX6, PFKFB2, PFKFB4, PFKM, PFN2, PGAM1, PGAM4, PGBD1, PGK1, PGM3, PGP, PHF12, PHF21A, PHF8, PHGDH, PHLDA1, PHLDA2, PHLDA3, PHPT1, PHTF1, PHTF2, PIDD1, PIGK, PIGV, PIGZ, PIK3CA, PIK3IP1, PIK3R3, PINK1, PIP4K2C, PIR, PITPNM2, PKIB, PKM, PKMYT1, PKN1, PLA2G4F, PLA2G6, PLAT, PLCB1, PLCB4, PLEK2, PLEKHA5, PLEKHB1, PLEKHG4, PLEKHH1, PLEKHH3, PLEKHM3, PLGRKT, PLK2, PLK4, PLOD1, PLOD2, PLXNA1, PLXNA2, PMEPA1, PML, PMM1, PNMA2, PNP, PNPLA2, PNPLA7, PNPLA8, POC5, PODXL, POFUT1, POFUT2, POFUT4, POGLUT2, POLA2, POLE2, POLE4, POLH, POLR2G, POLR2K, POLR3A, POLR3E, POMP, POTEF, POU3F2, POU6F1, PPARA, PPFIA4, PPIB, PPIC, PPID, PPIH, PPIL1, PPIL3, PPIP5K1, PPM1L, PPP1CA, PPP1R26, PPP1R3B, PPP1R9A, PPP4R3B, PPTC7, PRAC2, PRADC1, PRDX1, PRDX2, PRDX3, PRDX5, PREB, PRELID3B, PRIM2, PRKAA2, PRKAB2, PRKCD, PRKCSH, PRKX, PRPF19, PRPF6, PRPSAP1, PRRC2B, PRRT3, PRSS21, PRUNE2, PSAT1, PSD4, PSEN2, PSENEN, PSMA1, PSMA2, PSMA3, PSMA4, PSMA5, PSMA6, PSMB1, PSMB5, PSMB6, PSMC2, PSMC3, PSMC3IP, PSMC4, PSMC6, PSMD1, PSMD11, PSMD12, PSMD13, PSMD14, PSMD8, PSME2, PSMG3, PSPH, PTCH1, PTGES2, PTGES3, PTGFR, PTGFRN, PTGR3, PTK2B, PTMS, PTPDC1, PTPN18, PTPRB, PTPRF, PTPRJ, PTPRN2, PTPRU, PTS, PTTG1, PUM1, PUM2, PXK, PXYLP1, QARS1, QDPR, RAB11FIP3, RAB17, RAB1A, RAB23, RAB29, RAB32, RAB33B, RAB39B, RAB3B, RAB40B, RAB4A, RAB5IF, RABAC1, RABL3, RACK1, RAD51AP1, RAD51C, RAD54B, RADX, RALGDS, RANBP1, RANBP10, RAP1GAP2, RASA4, RASA4B, RASGEF1A, RASSF3, RB1CC1, RBBP8, RBIS, RBL2, RBM11, RBMS2, RBX1, RCBTB2, RCN1, RCN2, RDH10, RECQL, REEP1, RELL2, RENBP, REPS1, REPS2, RER1, RERE, RESF1, RETREG1, RFC2, RFC4, RHBDD3, RHEB, RIDA, RIGI, RIMKLA, RIOX2, RIPOR1, RLF, RLIG1, RNASEH2A, RND3, RNF125, RNF145, RNF150, RNF180, RNF181, RNF207, RNF38, RNF44, RNF7, RNFT2, RNMT, ROMO1, RORC, RP2, RPA2, RPA3, RPL10, RPL12, RPL22L1, RPL26L1, RPL28, RPL3, RPL36AL, RPL39L, RPL7A, RPN1, RPN2, RPS6KA5, RPS6KL1, RPUSD4, RRAS, RREB1, RRM2, RRP36, RSAD1, RSF1, RSPH3, RTF1, RTKN2, RTTN, RUFY1, RWDD1, RXRB, S100A11, SAFB, SANBR, SAR1B, SASH1, SATB1, SAXO6, SCAF11, SCAF8, SCAND1, SCIN, SCN9A, SCOC, SCPEP1, SCRN1, SCUBE2, SDC2, SDC4, SDF2L1, SDHAF1, SDHB, SDHD, SDR42E1, SEC11C, SEC23B, SEC24B, SEC24D, SEC61A1, SEC61G, SECISBP2L, SEL1L, SELENON, SELENOS, SELENOT, SEMA3C, SEMA3D, SEMA3G, SEMA4C, SEMA6D, SEPHS1, SEPSECS, SEPTIN6, SERF2, SERINC1, SERINC5, SERPINH1, SERTAD3, SESN1, SESN2, SETD4, SEZ6, SF3B5, SFXN4, SFXN5, SGF29, SGK2, SGO1, SGO2, SH2D4A, SH3BP4, SH3D19, SH3PXD2A, SH3YL1, SHANK2, SHCBP1, SHKBP1, SHROOM2, SHROOM3, SI, SIK2, SIM2, SIN3A, SIRAL2, SIVA1, SKA1, SKA3, SKP2, SLC10A3, SLC13A3, SLC16A3, SLC16A7, SLC1A4, SLC20A1, SLC22A23, SLC25A14, SLC25A30, SLC25A4, SLC25A6, SLC29A3, SLC2A10, SLC2A12, SLC2A13, SLC2A6, SLC31A1, SLC33A1, SLC35B1, SLC35D1, SLC35D2, SLC38A4, SLC39A1, SLC39A10, SLC39A14, SLC39A8, SLC3A2, SLC44A3, SLC44A4, SLC45A3, SLC47A2, SLC49A4, SLC4A4, SLC4A5, SLC50A1, SLC52A2, SLC5A5, SLC60A1, SLC66A3, SLC67A1, SLC6A15, SLC6A17, SLC6A6, SLC6A8, SLC71A1, SLC7A11, SLC7A5, SLC9A1, SLF2, SLFN11, SLIRP, SLIT1, SLITRK6, SMAD3, SMAD6, SMARCA1, SMARCA2, SMARCC2, SMARCD1, SMARCD2, SMIM10L1, SMIM20, SMIM30, SMURF1, SNAP91, SNCA, SNRNP200, SNRNP25, SNRPB, SNRPB2, SNRPD1, SNRPD2, SNRPG, SNUPN, SNX24, SNX7, SNX8, SOCS4, SOD1, SORBS1, SORBS3, SORD, SOX13, SOX4, SP4, SPAG1, SPAG5, SPATA13, SPATA20, SPC24, SPC25, SPCS1, SPCS2, SPDEF, SPEF2, SPHK2, SPINDOC, SPOCK1, SPRTN, SPTAN1, SRA1, SREBF1, SRP19, SRP54, SRP9, SRPK3, SRPRB, SRRM4, SRSF7, SRXN1, SS18L2, SSBP3, SSNA1, SSR1, SSR2, SSR3, SSR4, SSRP1, ST13, ST6GAL1, ST7, STAG2, STARD3NL, STARD4, STAT2, STAT5A, STAT5B, STAT6, STEAP1, STEAP2, STIL, STK17B, STK26, STK39, STMN1, STRAP, STRIP1, STRIP2, STT3A, STT3B, STX10, STYK1, SUB1, SUPT5H, SURF4, SV2A, SVIP, SYBU, SYF2, SYMPK, SYNJ2, SYT7, SYTL4, TAB1, TACC1, TACC2, TAF1, TAF15, TAF4B, TAF7, TAF8, TAF9, TAOK3, TARS1, TARS2, TASOR, TBC1D14, TBC1D3D, TBC1D4, TBCEL, TBL2, TBX3, TCEAL3, TCF19, TCF25, TCF4, TCHP, TCIRG1, TCP1, TCP11L2, TCTA, TDG, TDRP, TEDC1, TEDC2, TEFM, TERF2IP, TES, TET1, TET2, TEX15, TEX19, TEX30, TFAP2A, TFCP2L1, TFDP2, TFRC, TGDS, THAP1, THAP5, THAP7, THBS1, THNSL2, THRA, THRAP3, THRB, THUMPD3, TIGAR, TIMM10, TIMM10B, TIMM17A, TIMM8B, TIPRL, TJP2, TK1, TK2, TKFC, TKT, TLE3, TM2D2, TM7SF3, TM9SF4, TMA7, TMC4, TMCO1, TMED2, TMED5, TMED9, TMEM106C, TMEM107, TMEM121B, TMEM125, TMEM126A, TMEM126B, TMEM131, TMEM14A, TMEM14B, TMEM150C, TMEM167A, TMEM170A, TMEM178B, TMEM183A, TMEM191B, TMEM191C, TMEM205, TMEM237, TMEM25, TMEM258, TMEM39A, TMEM41B, TMEM45A, TMEM70, TMEM87A, TMEM8B, TMEM97, TMOD2, TMPRSS2, TMTC1, TMTC3, TNC, TNFRSF10B, TNFRSF12A, TNFRSF19, TNIP1, TNKS2, TNRC6C, TNS1, TNS3, TNS4, TOB1, TOB2, TOE1, TOM1L2, TOMM5, TOMM6, TOP1, TOP1MT, TP53I11, TP53INP2, TPI1, TPM4, TPMT, TPR, TPRKB, TPST1, TRA2A, TRAK2, TRAM1, TRAM1L1, TRANK1, TRAPPC5, TRAPPC9, TRIAP1, TRIB3, TRIM13, TRIM14, TRIM24, TRIM25, TRIM28, TRIM35, TRIM36, TRIM44, TRIM5, TRIM8, TRIP11, TRIP13, TRIQK, TRMT10A, TRMT10C, TRMT112, TRMU, TROAP, TRPC1, TSC1, TSHZ1, TSKU, TSLIG1, TSPAN13, TSPAN15, TSPAN8, TTC28, TTC39B, TTC6, TTK, TTLL12, TTLL7, TUBA1A, TUBA1C, TUBA4A, TUBB, TUBB3, TUBB6, TUBE1, TUBG1, TUBG2, TUBGCP3, TUT4, TWF1, TWNK, TXN, TXNDC12, TXNDC17, TXNDC9, UBE2C, UBE2D4, UBE2H, UBE2M, UBE2N, UBE2O, UBE2S, UBE2T, UBE2V2, UBE2W, UBL5, UBTF, UBXN1, UBXN6, UBXN7, UBXN8, UFC1, UFD1, UFM1, UGGT2, UGP2, UGT2B10, UGT2B11, UGT2B15, ULK2, ULK3, UNC13B, UNC80, UNC93B1, UQCC2, UQCC3, UQCRFS1, UQCRH, UQCRQ, URGCP, UROS, USP19, USP20, USP22, USP24, USP54, UTP25, UXT, VAT1, VBP1, VDAC3, VEGFA, VLDLR, VMA12, VMA21, VMP1, VPS29, VPS39, VPS45, VPS4A, VPS50, VSIG10, VSTM2A, VWA2, WASHC3, WDFY1, WDR17, WDR19, WDR35, WDR45, WDR48, WDR53, WDR62, WDR76, WDTC1, WIPI2, WNT8B, WWC1, WWTR1, XBP1, XPOT, XRN1, XRN2, YBX3, YIF1B, YLPM1, YOD1, YPEL1, YPEL2, YPEL3, ZBED1, ZBTB16, ZBTB20, ZBTB38, ZBTB44, ZC3H14, ZC3H6, ZC3HC1, ZDHHC12, ZDHHC16, ZDHHC6, ZFAND2A, ZFHX3, ZFHX4, ZFTA, ZFX, ZFYVE9, ZGRF1, ZHX2, ZIC2, ZKSCAN1, ZKSCAN3, ZKSCAN8, ZMIZ1, ZMPSTE24, ZMYM3, ZMYND11, ZNF100, ZNF143, ZNF146, ZNF165, ZNF197, ZNF200, ZNF212, ZNF24, ZNF250, ZNF257, ZNF275, ZNF300, ZNF311, ZNF316, ZNF335, ZNF33A, ZNF33B, ZNF341, ZNF345, ZNF358, ZNF362, ZNF397, ZNF425, ZNF445, ZNF468, ZNF496, ZNF512B, ZNF573, ZNF576, ZNF581, ZNF587, ZNF592, ZNF605, ZNF606, ZNF607, ZNF609, ZNF618, ZNF619, ZNF623, ZNF629, ZNF652, ZNF664, ZNF667, ZNF668, ZNF682, ZNF684, ZNF692, ZNF696, ZNF704, ZNF730, ZNF74, ZNF740, ZNF776, ZNF777, ZNF783, ZNF814, ZNF84, ZNF93, ZNF99, ZNG1A, ZNHIT1, ZP3, ZPLD1, ZSCAN2, ZSCAN26, ZSCAN9, ZWILCH, ZWINT

Column: 41598_2025_22288_MOESM1_ESM.xlsx-Suppl_Table_S6-Supplementary_Table_S6_IGF-regulated_genes_in_Myc-CaP_cells
Genes (580): A4GALT, AARS1, ABCB1, ABCC5, ABHD2, ABHD4, ACADL, ACADM, ACOT1, ACOT13, ACOT2, ACSL1, ACVR1, ADCK2, ADCY7, ADCY8, ADGRG6, ADGRL2, ADGRL3, ADH1A, ADH1B, ADH1C, ADK, AGTR1, AHNAK, AK3, AKIRIN1, ALDH18A1, ALDH1A1, ALDH1L2, ALDH2, ALDH3A2, ALDH6A1, ALOX5AP, AMPD3, ANAPC2, ANGPTL6, ANGPTL7, ANK2, ANKH, ANKIB1, ANO1, ANXA1, ANXA3, ANXA6, AP3B2, ARG1, ARHGAP18, ARHGAP31, ARHGDIB, ARHGEF15, ARID5B, ARL14EP, ARPC4, ARPC5L, ARRDC4, ASNS, ATF4, ATF5, ATP1B1, ATR, ATRX, AUH, AXL, B2M, B3GNT7, BACE1, BAZ2B, BBLN, BCKDHA, BCL2L1, BHLHE40, BTG2, C19orf33, C1orf198, C9orf72, CACNA1E, CACNB3, CACNG2, CALCOCO1, CALD1, CAPN2, CARD11, CARS1, CCDC141, CCN1, CCN2, CDC42EP3, CDC42EP4, CDH13, CDH6, CDKN1A, CDKN2D, CDO1, CDR2L, CDYL2, CEACAM1, CEACAM3, CEACAM5, CEACAM6, CEACAM7, CEACAM8, CEBPA, CERCAM, CES2, CFAP43, CGREF1, CHAC1, CHORDC1, CHPF2, CIART, CIB2, CITED2, CLDN3, CLPP, CLU, CNN2, COL11A1, COL19A1, COL25A1, COMMD4, COX7A2L, CP, CPE, CPED1, CPM, CPNE7, CPOX, CPS1, CPT1A, CR2, CREB3L1, CREBRF, CRLS1, CRYAB, CSMD2, CSMD3, CTDSP2, CTH, CTNNA1, CTR9, CTSD, CTSO, CTTNBP2NL, CXCL17, CYB5A, CYB5R3, CYC1, CYP51A1, CYSRT1, DAAM1, DAD1, DCLK1, DCXR, DDB1, DDIT3, DDIT4, DDX17, DDX6, DEPDC7, DEPP1, DGKG, DLGAP1, DMD, DMPK, DNA2, DNAH12, DNAI7, DNPH1, DOCK4, DST, EBF1, ECH1, EDA2R, EDEM1, EDEM2, EFEMP1, EHD3, EIF1AD, EIF1AX, EIF2S2, EIF4B, EMP1, EPHA4, EPRS1, EPS8L2, ERBB2, ERGIC3, ERO1A, ERRFI1, ESF1, EXPH5, FAM135B, FAM53A, FANCD2, FAR1, FAT3, FEM1B, FERRY3, FIGN, FILIP1, FKBP1A, FKBP1C, FLOT1, FLOT2, FN1, FOS, FRAS1, FRY, FSTL1, FZD4, GABARAPL1, GADD45A, GALNT14, GARS1, GATA3, GCH1, GDPD3, GHITM, GLUL, GM2A, GOLIM4, GOT1, GPAT3, GPC6, GPNMB, GPT2, GPX3, GREB1L, GRIA1, GRIP1, GRN, GSTM1, GUCY2D, H6PD, HACD2, HBA1, HBA2, HBP1, HECTD1, HEG1, HILPDA, HOXB9, HPGDS, HPRT1, HSD17B11, HSPA14, HSPA1A, HSPA1B, HSPA9, HSPB1, HTRA1, HYCC1, IFRD1, IFT43, ILDR2, ILK, INF2, INPP5K, IP6K1, ISCA1, ITGA3, ITGB3, ITGB5, ITIH2, ITM2B, JAKMIP1, JDP2, KANSL1L, KCNK3, KCTD16, KHK, KIF21B, KITLG, KLF10, KLF4, KLF6, KLF9, KLHL24, KLK6, KLK7, KNDC1, KRI1, KRT15, KRT4, KRT7, L3MBTL4, LAMA5, LAMB2, LARS1, LBP, LIG4, LIN9, LMO7, LOXL3, LOXL4, LPIN2, LRRC17, LRTM1, LTBP1, LYST, MACROD1, MAGED2, MAP1A, MAP2K4, MAPT, MARS1, MCF2L, MCM9, MDGA2, METTL26, MGAM, MGP, MIB2, MME, MMP12, MRPL12, MSLN, MSMO1, MTBP, MTHFD2, MTLN, MXD4, MXRA8, MYB, MYH8, MYH9, MYL12A, MYO1C, NAPB, NARS1, NASP, NEDD4, NEK5, NEK9, NFAM1, NGLY1, NLN, NOP10, NPC2, NPDC1, NR1D1, NR2C2AP, NRN1, NRXN1, NRXN3, NTNG1, NUP62, NUPR1, OAZ1, OLFM1, OR10AG1, OR5P2, OR6X1, OS9, OST4, OTUD1, P2RY6, PA2G4, PABIR3, PACSIN1, PAIP2, PAQR7, PARVA, PATE4, PCDH9, PCK2, PCOLCE, PCOLCE2, PDE11A, PDE1C, PDE6H, PDIA6, PDIK1L, PDK4, PDLIM2, PEF1, PEX1, PHF10, PHKG1, PHLDB2, PHTF1, PIK3IP1, PIK3R6, PINK1, PLA2G4A, PLA2R1, PLAC8, PLAGL2, PLCD3, PLEKHA4, PNRC1, POLE, POR, POU3F1, POU6F2, PPL, PPP1R15A, PPTC7, PREB, PRKG2, PROSER1, PRSS23, PSAT1, PSEN2, PSG1, PSG11, PSG2, PSG3, PSG4, PSG5, PSG6, PSG7, PSG8, PSG9, PSMC4, PSMD10, PSPH, PTGS1, PWWP2B, PYGB, QRSL1, RAB3B, RAB42, RAB9A, RABEPK, RASGEF1B, RASSF4, RBL2, RCC1, RCC2, RCOR2, RGS2, RGS6, RNF122, RNF130, RNF43, ROBO2, RPL13, RPL29, RPL32, RPL4, RPUSD3, RSRP1, RTTN, RUNX1T1, RUNX3, RYR3, S100A11, S100A14, S100A3, S100A4, S100A6, S100B, SACK1E, SAMHD1, SARS1, SAV1, SCARA5, SCNN1A, SDF2, SDHD, SDK1, SEL1L3, SELENOH, SELENOP, SEPTIN12, SERINC3, SERPINE1, SESN1, SESN2, SETSIP, SEZ6, SFXN3, SGIP1, SGMS2, SH3BGRL, SHMT2, SIAH2, SIDT2, SIGLEC10, SIGLEC11, SIMC1, SKA1, SLC13A4, SLC14A1, SLC1A4, SLC22A15, SLC25A17, SLC36A2, SLC38A1, SLC3A2, SLC44A2, SLC46A2, SLC4A11, SLC5A3, SLC6A15, SLC6A6, SLC6A9, SLC7A1, SLC7A11, SLC7A5, SLCO3A1, SLIT2, SMARCD3, SND1, SNRPA1, SOX4, SPARC, SPATA6L, SPC24, SPEF2, SPICE1, SPON1, SPP1, SPTAN1, SSR3, ST6GALNAC3, STARD5, STAT1, STMN2, STOX2, STRIP2, SVOPL, SYT17, TACC1, TALDO1, TARS1, TATDN1, TBPL1, TCEAL9, TCFL5, TCP11L2, TENM4, TENT5B, TENT5C, TESPA1, THSD7A, TIMP2, TINAGL1, TMEM176A, TMEM176B, TMEM50A, TMEM59, TMOD2, TNFAIP3, TNFRSF21, TNIP1, TNK2, TP63, TRAPPC1, TRIB3, TRIM24, TRIM54, TRIM8, TSGA13, TSHR, TUFT1, TXN, UPK3BL1, UPK3BL2, UQCRH, UQCRHL, USP29, VAMP8, VAV3, VEGFA, VIM, VWA5A, WARS1, WBP1L, WFDC12, WWP1, XBP1, XPC, ZFP36, ZNF536, ZNF598, ZNF653, ZSWIM6

Column: 41598_2025_22288_MOESM1_ESM.xlsx-Suppl_Table_S6-Unnamed_2
Genes (581): A4GALT, AARS1, ABCB1, ABCC5, ABHD2, ABHD4, ACADL, ACADM, ACOT1, ACOT13, ACOT2, ACSL1, ACVR1, ADCK2, ADCY7, ADCY8, ADGRG6, ADGRL2, ADGRL3, ADH1A, ADH1B, ADH1C, ADK, AGTR1, AHNAK, AK3, AKIRIN1, ALDH18A1, ALDH1A1, ALDH1L2, ALDH2, ALDH3A2, ALDH6A1, ALOX5AP, AMPD3, ANAPC2, ANGPTL6, ANGPTL7, ANK2, ANKH, ANKIB1, ANO1, ANXA1, ANXA3, ANXA6, AP3B2, ARG1, ARHGAP18, ARHGAP31, ARHGDIB, ARHGEF15, ARID5B, ARL14EP, ARPC4, ARPC5L, ARRDC4, ASNS, ATF4, ATF5, ATP1B1, ATR, ATRX, AUH, AXL, B2M, B3GNT7, BACE1, BAZ2B, BBLN, BCKDHA, BCL2L1, BHLHE40, BTG2, C19orf33, C1orf198, C9orf72, CACNA1E, CACNB3, CACNG2, CALCOCO1, CALD1, CAPN2, CARD11, CARS1, CCDC141, CCN1, CCN2, CDC42EP3, CDC42EP4, CDH13, CDH6, CDKN1A, CDKN2D, CDO1, CDR2L, CDYL2, CEACAM1, CEACAM3, CEACAM5, CEACAM6, CEACAM7, CEACAM8, CEBPA, CERCAM, CES2, CFAP43, CGREF1, CHAC1, CHORDC1, CHPF2, CIART, CIB2, CITED2, CLDN3, CLPP, CLU, CNN2, COL11A1, COL19A1, COL25A1, COMMD4, COX7A2L, CP, CPE, CPED1, CPM, CPNE7, CPOX, CPS1, CPT1A, CR2, CREB3L1, CREBRF, CRLS1, CRYAB, CSMD2, CSMD3, CTDSP2, CTH, CTNNA1, CTR9, CTSD, CTSO, CTTNBP2NL, CXCL17, CYB5A, CYB5R3, CYC1, CYP51A1, CYSRT1, DAAM1, DAD1, DCLK1, DCXR, DDB1, DDIT3, DDIT4, DDX17, DDX6, DEPDC7, DEPP1, DGKG, DLGAP1, DMD, DMPK, DNA2, DNAH12, DNAI7, DNPH1, DOCK4, DST, EBF1, ECH1, EDA2R, EDEM1, EDEM2, EFEMP1, EHD3, EIF1AD, EIF1AX, EIF2S2, EIF4B, EMP1, EPHA4, EPRS1, EPS8L2, ERBB2, ERGIC3, ERO1A, ERRFI1, ESF1, EXPH5, FAM135B, FAM53A, FANCD2, FAR1, FAT3, FEM1B, FERRY3, FIGN, FILIP1, FKBP1A, FKBP1C, FLOT1, FLOT2, FN1, FOS, FRAS1, FRY, FSTL1, FZD4, GABARAPL1, GADD45A, GALNT14, GARS1, GATA3, GCH1, GDPD3, GHITM, GLUL, GM2A, GOLIM4, GOT1, GPAT3, GPC6, GPNMB, GPT2, GPX3, GREB1L, GRIA1, GRIP1, GRN, GSTM1, GUCY2D, H6PD, HACD2, HBA1, HBA2, HBP1, HECTD1, HEG1, HILPDA, HOXB9, HPGDS, HPRT1, HSD17B11, HSPA14, HSPA1A, HSPA1B, HSPA9, HSPB1, HTRA1, HYCC1, IFRD1, IFT43, ILDR2, ILK, INF2, INPP5K, IP6K1, ISCA1, ITGA3, ITGB3, ITGB5, ITIH2, ITM2B, JAKMIP1, JDP2, KANSL1L, KCNK3, KCTD16, KHK, KIF21B, KITLG, KLF10, KLF4, KLF6, KLF9, KLHL24, KLK6, KLK7, KNDC1, KRI1, KRT15, KRT4, KRT7, L3MBTL4, LAMA5, LAMB2, LARS1, LBP, LIG4, LIN9, LMO7, LOXL3, LOXL4, LPIN2, LRRC17, LRTM1, LTBP1, LYST, MACROD1, MAGED2, MAP1A, MAP2K4, MAPT, MARS1, MCF2L, MCM9, MDGA2, METTL26, MGAM, MGP, MIB2, MME, MMP12, MRPL12, MSLN, MSMO1, MTBP, MTHFD2, MTLN, MXD4, MXRA8, MYB, MYH8, MYH9, MYL12A, MYO1C, NAPB, NARS1, NASP, NEDD4, NEK5, NEK9, NFAM1, NGLY1, NLN, NOP10, NPC2, NPDC1, NR1D1, NR2C2AP, NRN1, NRXN1, NRXN3, NTNG1, NUP62, NUPR1, OAZ1, OLFM1, OR10AG1, OR5P2, OR6X1, OS9, OST4, OTUD1, P2RY6, PA2G4, PABIR3, PACSIN1, PAIP2, PAQR7, PARVA, PATE4, PCDH9, PCK2, PCOLCE, PCOLCE2, PDE11A, PDE1C, PDE6H, PDIA6, PDIK1L, PDK4, PDLIM2, PEF1, PEX1, PHF10, PHKG1, PHLDB2, PHTF1, PIK3IP1, PIK3R6, PINK1, PLA2G4A, PLA2R1, PLAC8, PLAGL2, PLCD3, PLEKHA4, PNRC1, POLE, POLR2J3, POR, POU3F1, POU6F2, PPL, PPP1R15A, PPTC7, PREB, PRKG2, PROSER1, PRSS23, PSAT1, PSEN2, PSG1, PSG11, PSG2, PSG3, PSG4, PSG5, PSG6, PSG7, PSG8, PSG9, PSMC4, PSMD10, PSPH, PTGS1, PWWP2B, PYGB, QRSL1, RAB3B, RAB42, RAB9A, RABEPK, RASGEF1B, RASSF4, RBL2, RCC1, RCC2, RCOR2, RGS2, RGS6, RNF122, RNF130, RNF43, ROBO2, RPL13, RPL29, RPL32, RPL4, RPUSD3, RSRP1, RTTN, RUNX1T1, RUNX3, RYR3, S100A11, S100A14, S100A3, S100A4, S100A6, S100B, SACK1E, SAMHD1, SARS1, SAV1, SCARA5, SCNN1A, SDF2, SDHD, SDK1, SEL1L3, SELENOH, SELENOP, SEPTIN12, SERINC3, SERPINE1, SESN1, SESN2, SETSIP, SEZ6, SFXN3, SGIP1, SGMS2, SH3BGRL, SHMT2, SIAH2, SIDT2, SIGLEC10, SIGLEC11, SIMC1, SKA1, SLC13A4, SLC14A1, SLC1A4, SLC22A15, SLC25A17, SLC36A2, SLC38A1, SLC3A2, SLC44A2, SLC46A2, SLC4A11, SLC5A3, SLC6A15, SLC6A6, SLC6A9, SLC7A1, SLC7A11, SLC7A5, SLCO3A1, SLIT2, SMARCD3, SND1, SNRPA1, SOX4, SPARC, SPATA6L, SPC24, SPEF2, SPICE1, SPON1, SPP1, SPTAN1, SSR3, ST6GALNAC3, STARD5, STAT1, STMN2, STOX2, STRIP2, SVOPL, SYT17, TACC1, TALDO1, TARS1, TATDN1, TBPL1, TCEAL9, TCFL5, TCP11L2, TENM4, TENT5B, TENT5C, TESPA1, THSD7A, TIMP2, TINAGL1, TMEM176A, TMEM176B, TMEM50A, TMEM59, TMOD2, TNFAIP3, TNFRSF21, TNIP1, TNK2, TP63, TRAPPC1, TRIB3, TRIM24, TRIM54, TRIM8, TSGA13, TSHR, TUFT1, TXN, UPK3BL1, UPK3BL2, UQCRH, UQCRHL, USP29, VAMP8, VAV3, VEGFA, VIM, VWA5A, WARS1, WBP1L, WFDC12, WWP1, XBP1, XPC, ZFP36, ZNF536, ZNF598, ZNF653, ZSWIM6
